Paper: PMC3597437
Source: Rummagene, which extracts columns of genes from supplementary tables. Genes are given as human symbols even where the study used another organism, and not in the table's order.

Column: hep0057-1763.nxml--Unnamed_1
Caption: 2D. Plasma lipid and adiponectin concentrations were not affected by pnpla3 ASO treatment (Supporting **Table 1**)  Lipid Metabolism Related Gene Expressions in LiverSREBP1cACC1FASmGPATAGPAT1AGPAT2AGPAT3AGPAT4AGPAT5AGPAT6AGPAT9PAPDGAT2ATGLPPARαCPT1
Genes (9): PNPLA2, FAS, AGPAT3, AGPAT2, GPAT4, AGPAT4, DGAT2, AGPAT5, AGPAT1
